Paper: PMC8863223
Gene lists read by software from the paper's tables and supplementary files (Rummagene). Names were converted to human gene symbols, whatever the organism studied; row order is not kept.

Column: pone.0264128.s001.docx-3-2_5
Caption: authors to cover important aspects of COVID-19 vaccination among HCWs based on the HBM (**S1 File**)  (DOCX)  Click here for additional data file
Genes (7): C2 C7 RLN2 C4A C6 C3 C5

Column: pone.0264128.s001.docx-4-Unnamed_0
Caption: authors to cover important aspects of COVID-19 vaccination among HCWs based on the HBM (**S1 File**)  (DOCX)  Click here for additional data file
Genes (5): KRT3 KRT7 KRT5 KRT1 KRT4
